Paper: PMC8099847
Gene lists read by software from the paper's tables and supplementary files (Rummagene). Names were converted to human gene symbols, whatever the organism studied; row order is not kept.

Column: 428_2020_2971_MOESM2_ESM.docx-0-ABL1
Caption: sheared (Covaris), and subjected to hybrid capture–based NGS panel of 79 genes (Supplementary Table **S2**)  (DOCX 13 kb)
Genes (13): ALK, APC, AR, ARAF, ATM, ATR, BCL6, BRAF, BRCA1, BRCA2, BRD4, CCND1, CCNE1

Column: 428_2020_2971_MOESM2_ESM.docx-0-CD74
Caption: sheared (Covaris), and subjected to hybrid capture–based NGS panel of 79 genes (Supplementary Table **S2**)  (DOCX 13 kb)
Genes (13): CDH1, CDK4, CDK6, CDKN2A, CDKN2B, CTNNB1, DDR2, EGFR, EML4, ERBB2, ERBB3, FGFR1, FGFR2

Column: 428_2020_2971_MOESM2_ESM.docx-0-FGFR3
Caption: sheared (Covaris), and subjected to hybrid capture–based NGS panel of 79 genes (Supplementary Table **S2**)  (DOCX 13 kb)
Genes (13): FGFR4, GNA11, GNA13, GNAI2, GNAQ, GNAS, GNAT2, HRAS, IDH1, IDH2, JAK2, KDR, KEAP1

Column: 428_2020_2971_MOESM2_ESM.docx-0-KIF5B
Caption: sheared (Covaris), and subjected to hybrid capture–based NGS panel of 79 genes (Supplementary Table **S2**)  (DOCX 13 kb)
Genes (10): KIT, KRAS, MAP2K2, MDM2, MTOR, MYCL, MYCN, NF1, NFE2L2, NOTCH1

Column: 428_2020_2971_MOESM2_ESM.docx-0-NRAS
Caption: sheared (Covaris), and subjected to hybrid capture–based NGS panel of 79 genes (Supplementary Table **S2**)  (DOCX 13 kb)
Genes (12): NTRK1, PDGFRA, PDGFRB, PIK3CA, PIK3R1, PRKDC, PTCH1, PTEN, RAD50, RAF1, RB1, RET

Column: 428_2020_2971_MOESM2_ESM.docx-0-RICTOR
Caption: sheared (Covaris), and subjected to hybrid capture–based NGS panel of 79 genes (Supplementary Table **S2**)  (DOCX 13 kb)
Genes (8): ROS1, RPTOR, SMO, STK11, TP53, TSC1, TSC2, VHL
